Source: Rummagene, which extracts columns of genes from supplementary tables. Genes are given as human symbols even where the study used another organism, and not in the table's order.

Genes (927): TMEM79, PCDHGB7, H2AC25, IL6R, GSN, KCNK7, WNT7B, EFNA3, MAFB, USP31, BTG2, KLC4, CA11, APOBEC3A, TPTEP2-CSNK1E, ZNF699, H1-2, IDS, BAZ2A, ANO9, ZNF750, TTC9, CACNG4, CTSD, SPAG4, PLXNB2, H1-0, RNF169, PNRC1, PTK6, GRN, SIAE, RASA4B, OSGIN1, TMEM45B, RCOR1, TNNI3, OVGP1, C14orf132, LEMD1, PROM2, PRKCE, SERTAD2, ESPN, SNX15, PNISR, PLEKHA1, SULT2B1, KDM7A, C12orf76, SDC3, SEZ6L2, DUSP5, ZNF467, TMEM41B, PIK3AP1, OVOL1, MYLIP, ZNF337, HSD3B7, ZNF8, LNX2, MAFF, SIK1, CNTNAP1, TNNT1, MICA, SP140L, DENND2C, ABTB3, RAP1GAP, DGKH, PATJ, RASSF7, SLC39A2, GSTA4, NIPA1, VSIR, NCK1, ZXDB, TPRA1, CLK3, ARAP2, SCHIP1, FSTL3, GGT6, AQP3, TP53INP1, PPP1R3E, PLD3, MAF, LTBP4, IL4R, TP53INP2, NEDD9, TENT5C, IRF7, GATD1, GNRH1, TBC1D3D, MIB1, TSC22D3, LSR, UNC5B, LGALS7B, GALNS, ACAP1, ARFGEF3, DDR1, EPHA4, TNFRSF10D, RHBDL1, IFFO2, PPP2R2C, KYAT1, SAT1, BEST1, PADI3, FOXO3B, ZBED6, THSD4, MT1X, PROC, BBC3, HABP4, KLF8, NEBL, KLHL21, REEP6, SACK1G, BLACAT1, TP63, DAG1, TRIM29, SLC2A3, DNAJB9, JMJD7-PLA2G4B, ITGA5, IGF1R, MKNK2, HDAC5, ZBTB34, FBXW7, SORL1, ZSWIM6, PLXNB1, LTBP1, PTPRH, DGKQ, GPR37L1, SLC25A42, ZNF446, HCN2, TENT5B, H2BC21, ALDH3B2, CAMSAP3, SP6, COL17A1, FGFR3, HSPG2, SPRR1A, PAX9, NEURL1B, ZNF449, TRIP10, RAB11FIP4, LYST, BMF, EXTL3, AHNAK, HCFC1R1, H2BC8, ABHD14B, PIK3CD, SLC50A1, FBXO32, PDGFA, PPM1A, TRPM4, WDR47, ATF3, NPC1, ANKRD13D, SLURP2, PTGS2, KANK2, HECTD4, SPRR1B, CADM4, SLC47A2, BMAL1, NOTCH1, CALML5, DUSP10, JUP, MAPK11, PLEKHG3, ABCA2, RAB5B, NAV2, IGIP, PLAU, MYADM, PLA2G4B, LAMC2, MARCKSL1, ENO2, CLCA4, BTG1, PLD2, VPS37D, RCOR3, OTUD1, FAM117A, TINAGL1, VAT1, FABP4, CYP4F12, OSBPL7, PHF21A, IKZF2, KRT5, TMED7-TICAM2, PLXNA3, KLK8, IVNS1ABP, WBP2, ARID5A, DENND10, FADS1, KRT14, QSOX1, CHD9, KLF11, ADAMTSL4, NBEAL2, AMTN, KRT17, LRATD2, CYP2S1, TBX19, RHBDF1, KLHDC9, ARFGAP3, PLK3, AGR2, TSC22D2, ZFP36L1, MTSS2, TTYH2, MMP15, SNX33, NEURL3, P4HA2, PDLIM1, MTSS1, UPK3BL2, R3HDM2, NOL3, PGRMC2, RBM33, KRT4, MXD4, LRRC75B, TRPV4, LIN7B, LRATD1, ACSL1, ADM, RBL2, CD55, STX1A, CD68, IDH2, GPR107, CD82, COL27A1, SCAPER, ARF1, RRAS, DCAKD, SYNPO, CD46, SYNGR3, RAB26, KDM6B, MBOAT2, C10orf95, PGLYRP3, HAS3, ZFP36, PGLYRP4, SEMA5A, NAPB, DRD4, ZNF524, LAMA5, SPINDOC, LDLRAP1, GAA, CDKN2D, SMURF1, STARD4, PLEKHG5, PARP16, TACSTD2, KRT3, CAMK2D, PFKFB2, KLK1, PER1, GAB2, PINK1, SESN3, EPHB3, HK2, ZNF862, NCF2, THAP8, RHOB, WNT4, UNC119, BMP2, GPNMB, ABHD4, LOC102724428, GPR157, KLF6, SDCBP2, ADA, GPR15LG, GOLGA6L9, HS1BP3, CBLL1, GGT1, NEMP1, PI4K2A, ASPRV1, SLC25A43, TENT4B, EVPL, MTMR11, ZDHHC1, RHBDD2, ERMP1, CYP4F2, THBS3, LRP1, NFE2L1, SPON2, MNMIP1, LYPD2, CCDC80, IL36G, TMBIM1, ARID3B, SNAPC2, IL22RA1, OAS1, RNF217, KRT13, REM2, PADI1, ARSA, P2RX4, ZNF185, ABCG1, KDM5B, ALDOC, BMP1, CUL9, CRYBG2, KLK11, MSMO1, SH2D3C, CEL, GCOM1, LRRC23, CIMAP1B, ST3GAL4, CA9, RASSF5, PRODH, CST11, DTX4, RNASE7, LPIN1, NR4A1, VPS9D1, SLC49A4, MTMR3, VAMP2, IRS2, HBP1, DUSP1, DUOX1, ZFC3H1, MDGA1, ABTB1, SYT7, DUOX2, MVK, ZNF581, LRRC8A, PLAG1, CLU, PNPLA3, BCL6, ZBED2, GDI1, SLC25A29, SLC10A6, CPEB2, TFAP2A, AKAP17A, CYP4F3, BLNK, KLHL24, ATP2B4, VAMP1, INSIG1, THEM6, ANG, ZNF516, CTF1, CRY2, CALCOCO1, EML2, DDIT4, GAN, VEGFA, AKAP8L, CA12, FLT3LG, LOC728392, ANO8, CYP1A1, RFFL, PPARD, KDM3A, DENND6B, CERS4, IGFBP3, LPCAT4, FOXK1, ARHGEF10L, LAMB3, CLCN6, GSDMB, IRF5, PRR15L, ACVR1B, ADCY6, SREBF1, TBC1D3C, FASN, GOLGA8B, ERO1A, ADAMTSL5, MRNIP, FAT2, GOLGA8A, CLK1, ZNF775, PPM1J, TBC1D3G, TMPRSS13, PHC3, ELOVL4, THBD, CROCC, AHCYL2, TMEM191B, KLK13, ZNF358, MARK4, MT1F, CEMIP, NUAK2, ATXN1, MEGF6, ICAM5, ARL8A, KCP, HAP1, NHSL3, EGLN3, SPMIP1, SFN, CASP14, SLC6A8, ING4, TBKBP1, NOL4L, ARRDC4, S100A8, NDRG1, PDGFB, ZBTB5, METRNL, MICALL2, WDFY1, PCSK9, COL1A1, CSRNP1, SCEL, JAK1, VWF, HLA-E, HOXD9, NANOS1, SLURP1, TRIM11, LOXL2, KRT6C, SORCS2, FADS3, MARCHF2, PIM1, DEF6, PLK2, NCK2, UPK3BL1, TFE3, DNMBP, EZH1, CAMK2G, CDH3, H2AC6, KHNYN, CLEC7A, RHOV, MAFG, HDAC10, RNF43, LGALS1, PITPNM3, THEM5, DOP1B, DAPK2, ATP6AP1, NR1D1, KRT1, POLR1D, SC5D, CST9, NXPH4, JAG1, FA2H, TMCC2, VPS13D, GAST, CDA, ECM1, SCD, SHISA4, ZBTB43, RUNX2, CRABP2, GABARAPL1, ITGB6, KLHL28, SPSB3, KRT80, ZKSCAN1, RIOK3, TGM5, NECTIN4, WFDC5, ZBTB7B, TGM1, CD274, KCNJ15, SLC6A2, CDKN1A, SLC66A3, CMIP, EPAS1, PLAAT2, ST6GALNAC2, EMP1, AOC1, DNAJB2, DSC2, S100P, ADGRG1, ANGPTL4, ID2, CREG2, MEF2D, ENTPD2, VANGL2, AHDC1, DOCK6, TMEM120A, BHLHE40, ABTB2, LNX1, PRSS22, TMC6, ENDOD1, REL, SCGB1A1, PAQR7, PRKCZ, CUL7, PTPRS, GJA1, CCDC24, DUSP7, SMIM29, SPINT1, EXD3, SFT2D3, LENG8, ALDOA, NLRP1, GBP2, FADS2, FZD10, CCDC92, IGFL1, HMSD, NOTCH3, SLC12A4, SACK1E, PRKAB2, TBC1D10A, GTPBP1, KRT9, ST6GALNAC1, DSP, PPP1R3C, DNAJB1, TEF, ETS2, KMT2C, FBXL16, ACSS2, SMIM14, WHRN, CST3, DGCR6, CHD2, SLC2A1, MUC1, PPP1R13L, TNFRSF25, KCNK10, COL7A1, RSRP1, SEMA4B, IVL, ARSI, CREBRF, SPACA9, SLC26A6, LY6D, ETV3, SLC22A15, CGB5, TUBG2, SH3BP2, DBP, ALDH6A1, TPPP, IFNLR1, TUFT1, FABP5, LGALS3, TMPRSS4, CYTH3, EPHX2, LAMB2, CD44, GADD45A, CRIP1, ASMTL, MRC2, DYRK1B, FAM110C, COL5A1, MAP3K9, ZNF133, LPP, KRT6B, GPI, CNNM4, ELF3, LMTK3, PSAP, IL11, TNFRSF10B, RAET1G, TMEM135, CAMK2N1, TMEM63B, PPP2R5D, TINCR, EFNA1, DLX3, NTF4, PPP1R15A, CDKN2B, CCL17, UBE2Q2, HILPDA, TNK2, SLC25A23, CLIC3, IL1B, CAPNS2, LCAT, TBC1D3E, GPRC5C, DENND4C, PELI1, PKP1, TMEM40, VAMP4, NR6A1, TKT, RNF19B, IGFBP6, STRA6, SERPINE1, TPRN, RAB3A, PBXIP1, ANKRD37, ALS2CL, STEAP3, ZNF579, SOX4, SMG1, TMC8, RAPGEFL1, LYSMD1, MAP7D2, EDAR, SLC67A1, MTHFR, MIDEAS, IGSF9, MINK1, LYNX1-SLURP2, TIMP3, C1R, ZNF343, PTPRF, LRP10, ZXDA, HCAR3, RNF225, WIPI1, RAET1L, EPHA2, PCNX2, PLEKHH3, S100A6, FLNB, FCHSD1, CYP1B1, MXRA5, PIK3IP1, MAP1B, CCL22, FOS, BCL3, ATP6V0D2, ACSF2, CXorf38, CCNG2, CCNI, CYP4F11, PRSS8, HES5, LDAF1, LPIN3, ADSS1, SCNN1A, ITGB4, UPK3B, MANBA, SPRR5, KLF9, RBM38, FAM89B, SPRR2A, SLC16A3, SDC4, ZNF324, COX6B2, ABCA12, YPEL3, ITPKC, ATXN7, RAET1E, DQX1, ZFYVE19, CYRIA, IRF6, P4HA1, LGALSL, ACVR2B, TJP3, SLC20A1, CAMK1D, GLUL, TMC4, CD70, H2BC5, PHLDB3, TIPARP, KIFC2, TESK1, HLA-C, MPZL3, FTH1, ST6GALNAC6, JUND, ARRDC3, DMPK, CCND2, ACKR3, PCDHGB2, MAB21L4, H2AC8, ZNF205, TTC17, WNT6, RBBP8NL, RASA4, HSF4, ARID3A, MYH14, KCNK6, SCX, CORO6, AJM1, CASTOR1, HCAR2, ULK1, NFIL3, HSPB1, UCP2, NOXA1, HES1, MAPK8IP3, SPATA7, SEMA3F, SAMD8, CSPG4, THAP3, PAPLN, SACK1A, MME, ATOSB, ULBP2, ALOX12B, CD9, NRBP2, DUSP9, AHNAK2, ZNF385A, YOD1, SACK1F, CAPN5, RNF38, PNLIPRP3, FOXO3, MINDY2, RALGDS, ADRB1, FBXO31, ETNK2, ZFAND3, GPCPD1, DENND3, DYRK2, TESK2, FOXN1, KRT16, RBAK-RBAKDN, GRB7, FBXL2, TTBK2, TRAPPC5, RNF152, RETSAT, DBNDD1, IGSF8, STK24, STK17B, DYSF, TOM1, ABCA5, TCP11L2, NATD1, TMOD2, CCDC88B, SAXO4, OLFM2, TXNIP, WASF2, LGALS7, CSTA, ALDH3A1, FAM229A, LDLR, MICAL3, TMEM225B, KIAA1671, ATG14, PHF1, C10orf105, RGCC, OPTN, CRIP2, CTIF, TCN1, HDAC11, PLCD1, TNFSF9, R3HDM4, TOB1
Column: medi-102-e36119-s003.xls-Tab_S1-all_counts_ISO_vs_H_edge-gene_id

Genes (929): CLCN6, KLHL28, PKP1, NCK1, KHNYN, SLC2A1, DQX1, JUND, ACVR1B, SCAPER, ANO8, PRKCE, MTSS2, MDGA1, KLHL21, PITPNM3, LRRC23, KLF6, FAT2, NEMP1, TMBIM1, AHNAK2, JUP, OSGIN1, DYSF, KLK11, SLC26A6, UPK3BL1, THAP8, CD82, DENND4C, RHBDD2, LOXL2, LRP10, CAMK2D, NPC1, PLEKHH3, RCOR1, CLCA4, TOM1, KCNK10, TP53INP2, GAST, ZFP36, EXD3, SLC6A8, TENT5C, ZNF185, ZNF862, RETSAT, UCP2, THBD, COL5A1, ALDH3B2, PI4K2A, VAMP4, ZSWIM6, MICALL2, BBC3, GAN, HCAR3, AKAP17A, IFNLR1, KDM3A, WASF2, RUNX2, RAB5B, KLHDC9, IL1B, FASN, LAMC2, MYADM, IGFBP3, CAMSAP3, MARK4, SIK1, HOXD9, SPSB3, NEDD9, HSF4, ARF1, KLC4, PRSS22, ACSL1, ZNF385A, DEF6, NANOS1, LYNX1-SLURP2, CD274, C10orf105, DENND6B, NAV2, MAFF, KLF9, ITGB4, SACK1A, WDFY1, INSIG1, TPTEP2-CSNK1E, SLC39A2, ECM1, CCL22, LTBP4, NOTCH1, MAFG, SOX4, KRT17, CCNG2, SLC16A3, BEST1, ALDH6A1, STEAP3, MAF, PELI1, SPRR2A, PROM2, SLC67A1, ETNK2, GLUL, SLC25A23, MAP1B, SEMA4B, RSRP1, SNAPC2, RAP1GAP, CYP4F2, ASPRV1, PSAP, SLC20A1, IL22RA1, PLXNB2, CROCC, FA2H, SLURP2, ABTB3, ZNF449, MMP15, CAPN5, ULK1, CORO6, CPEB2, GJA1, TUFT1, PNRC1, LPIN1, CA12, TNNI3, CASP14, ALDOC, CSPG4, DUSP9, TKT, EML2, AHNAK, COL17A1, RBL2, SMIM29, ID2, CALCOCO1, NCK2, HABP4, GALNS, PCSK9, ESPN, PER1, THEM6, MUC1, ZNF205, SMG1, CUL9, GGT1, AQP3, MSMO1, LRP1, TESK2, TTBK2, DUOX1, PPP1R15A, ING4, TIPARP, TUBG2, GABARAPL1, FADS1, BHLHE40, CCNI, ULBP2, EPHX2, EZH1, PBXIP1, PGRMC2, KCNJ15, HSD3B7, LNX1, KRT1, TMC6, VANGL2, ANG, CAMK2N1, UPK3B, PIK3IP1, CMIP, DBNDD1, TMEM79, NOL3, TMEM41B, ADA, BTG2, ACSS2, ATXN7, PRR15L, TMC8, EFNA1, MBOAT2, RIOK3, CRABP2, SH3BP2, ITPKC, CBLL1, STK17B, ITGB6, RAB11FIP4, IRF5, AHDC1, PATJ, H1-0, ALS2CL, FSTL3, MXD4, BLACAT1, UNC119, MYO18A, WNT4, ZBTB34, SAT1, RASSF7, NDRG1, TIMP3, ADM, IGF1R, CRY2, ARSA, FOXK1, RNF225, GDI1, FOXO3B, PLA2G4B, DDR1, RAB26, CYP4F12, KRT4, QSOX1, TSC22D3, THSD4, ZBTB43, PCDHGB2, KLF8, ATP2B4, LNX2, ATXN1, GPR15LG, GAA, VPS9D1, HDAC5, REEP6, C14orf132, SNX15, TBC1D10A, SPRR1B, MYH14, CIMAP1B, MARCHF2, MARCKSL1, ST6GALNAC6, PLEKHG3, REM2, ADGRG1, PHF21A, DOCK6, CTF1, MXRA5, RHOB, CD68, EPHA4, PPP1R3E, NECTIN4, MT1X, TMPRSS13, TNFRSF25, ERO1A, PPM1J, ITGA5, RALGDS, LRRC75B, VAMP1, PTPRH, NCF2, PPARD, KRT6B, GPR37L1, TMEM191B, ATF3, LGALS1, YPEL3, PLXNB1, NRBP2, DUSP7, SH2D3C, SYNGR3, ZDHHC1, HILPDA, PDGFB, PLD2, TTC9, MTMR11, MYLIP, CLK3, SHISA4, RASA4, AMTN, PRSS8, SLC49A4, TESK1, WBP2, NUAK2, APOBEC3A, CST11, CD46, JMJD7-PLA2G4B, ARRDC4, CYP4F3, DUSP1, PNPLA3, VEGFA, PPM1A, TMEM120A, NOTCH3, NEBL, DNAJB9, C12orf76, RCOR3, TGM5, CADM4, RBM38, FBXO32, MKNK2, SERTAD2, IKZF2, RAET1E, HSPB1, TRIM29, ARID3B, TFE3, CYP2S1, S100P, CA11, HES5, LCAT, PNISR, GADD45A, PCDHGB7, CLK1, ADRB1, FGFR3, SMURF1, NR6A1, PGLYRP3, SPACA9, BMP2, SLC47A2, SIAE, TP63, TMC4, GPNMB, EPHB3, ABCA12, ALDOA, TCP11L2, FOXO3, ALDH3A1, CD9, HCAR2, PTPRS, TEF, IL11, ABTB2, LDLRAP1, IVNS1ABP, WNT6, OTUD1, LIN7B, JAG1, CDKN1A, SPMIP1, SPINT1, SEMA5A, PAQR7, TNFRSF10D, KRT14, PAPLN, PHF1, KRT16, DUSP10, ABHD14B, DBP, KRT80, FAM117A, ANO9, ST6GALNAC2, FBXL2, SCEL, HLA-C, CTSD, TPRN, FABP5, SACK1F, ACAP1, CGB5, IDH2, GOLGA8B, LGALS7, DCAKD, RNF38, CREBRF, LAMA5, EPHA2, NHSL3, THAP3, MIDEAS, H2AC18, HAS3, REL, BMAL1, MAPK8IP3, OSBPL7, H2AC19, ASMTL, MRNIP, FTH1, FOXN1, PRKCZ, VAMP2, TSC22D2, CHD2, TBC1D3G, SLC25A29, NXPH4, C10orf95, DYRK1B, CEL, COL27A1, SPAG4, CLIC3, TP53INP1, STARD4, KLK1, BMF, ZNF516, LGALSL, ATP6V0D2, PINK1, OVGP1, DDIT4, NLRP1, SLC10A6, IGFL1, BTG1, SORCS2, ZXDA, PLD3, ST6GALNAC1, COL1A1, PGLYRP4, CUL7, PCNX2, METRNL, HMSD, IL4R, SACK1E, SPINDOC, MICA, DMPK, TPPP, FLT3LG, ADAMTSL5, DLX3, CEMIP, ZBTB7B, ZBTB5, SCNN1A, KCNK6, RBBP8NL, BCL3, TTYH2, CST9, KLK8, MPZL3, CCL17, ADCY6, WNT7B, DRD4, TBC1D3E, DAPK2, NEURL1B, IRF7, RBAK-RBAKDN, NOXA1, ZNF133, ZKSCAN1, HS1BP3, ANKRD13D, VPS37D, LEMD1, FCHSD1, BCL6, KIAA1671, TFAP2A, ZFP36L1, GAB2, NR4A1, LRATD1, FLNB, CCDC80, BMP1, PLK2, MAB21L4, GRB7, LENG8, RNF19B, SLC66A3, UBE2Q2, LSR, OPTN, SLC12A4, ZNF337, CCDC88B, KCP, POLR1D, PIK3AP1, PPP2R5D, MTHFR, PIK3CD, ZBED6, KRT3, DSC2, CERS4, CREG2, ARL8A, LAMB3, PLXNA3, ANGPTL4, GPCPD1, SCGB1A1, TBC1D3C, RRAS, CRIP1, CCDC24, TMEM40, DGCR6, DUOX2, NBEAL2, DGKQ, DNAJB1, SLC22A15, ARID3A, ACVR2B, MAPK11, DENND2C, ATP6AP1, ICAM5, AOC1, CCDC92, DNMBP, AJM1, SFT2D3, SDCBP2, GSDMB, PLEKHA1, SCX, NIPA1, TTC17, ABHD4, TRPV4, STX1A, CDH3, TNFRSF10B, ZNF324, SAMD8, SCHIP1, SLC2A3, TNK2, TNFSF9, PTGS2, KIFC2, POLR2J3, ERMP1, FAM89B, IL36G, GATD1, MME, SYT7, EPAS1, H2AC8, OLFM2, TJP3, SCD, DAG1, P4HA2, UNC5B, COL7A1, CRYBG2, ETV3, LDAF1, HECTD4, SDC4, OAS1, DUSP5, KYAT1, S100A8, TRAPPC5, MAP7D2, ENO2, PHC3, CCND2, CLEC7A, FABP4, IFFO2, HES1, ZNF581, TNNT1, CTIF, MINK1, DENND3, CSRNP1, NFIL3, TMEM225B, H1-2, R3HDM4, SREBF1, SMIM14, PIM1, ABCA2, LAMB2, LGALS3, SNX33, HK2, LRRC8A, VWF, LPP, PNLIPRP3, ALOX12B, GPR107, ZXDB, MANBA, CAPNS2, RAPGEFL1, PDLIM1, CYP1A1, MEGF6, KANK2, VAT1, SFN, LMTK3, IRF6, GOLGA8A, GCOM1, ENTPD2, EDAR, ZNF579, ZNF775, KRT9, DYRK2, STK24, CXorf38, DENND10, GSTA4, KRT5, RNF217, SYNPO, TACSTD2, TMCC2, MINDY2, HCN2, CHD9, NR1D1, IL6R, FZD10, AGR2, ATG14, CST3, SORL1, FADS3, FBXL16, DSP, PADI3, H2BC21, NFE2L1, MTMR3, RAET1G, RHOV, ELF3, RNF169, ENDOD1, CA9, SPON2, ARSI, KDM5B, WFDC5, TRPM4, RAB3A, LGALS7B, PLAU, FBXW7, CD70, AHCYL2, MVK, THBS3, NATD1, MAP3K9, GGT6, TOB1, ATOSB, KDM7A, RHBDL1, DNAJB2, SEMA3F, EXTL3, CYTH3, HCFC1R1, PRKAB2, GOLGA6L9, GPI, MICAL3, PLEKHG5, CDA, ZFAND3, IGSF9, P2RX4, SC5D, ZNF467, SPRR5, CDKN2B, COX6B2, HDAC11, RNASE7, RAET1L, ST3GAL4, EGLN3, USP31, GBP2, GNRH1, LYSMD1, ZNF524, TINCR, PHLDB3, WDR47, SP6, THEM5, IVL, H2BC8, KLHL24, PLAG1, RASSF5, TPRA1, SACK1G, MRC2, RNF43, ZFYVE19, TRIM11, CAMK2G, PARP16, LPIN3, S100A6, BAZ2A, CYP4F11, H2AC6, UPK3BL2, MEF2D, ZNF8, HDAC10, KCNK7, CNNM4, PDGFA, PTK6, MIB1, SPATA7, LY6D, PLCD1, KRT13, LYPD2, SAXO4, LYST, MAFB, IRS2, ARRDC3, ZBED2, ABCA5, PRODH, FBXO31, WIPI1, ELOVL4, ARFGEF3, FADS2, SESN3, SLURP1, ARFGAP3, TRIP10, JAK1, TBC1D3D, RGCC, KLK13, ACKR3, EFNA3, ZFC3H1, SULT2B1, CNTNAP1, TBX19, SLC25A42, ACSF2, ZNF446, DTX4, IGFBP6, VSIR, TINAGL1, GPR157, P4HA1, SP140L, BLNK, NAPB, TBKBP1, PLK3, FAM110C, GRN, HSPG2, TENT4B, ETS2, IGSF8, HAP1, DOP1B, TENT5B, CASTOR1, ANKRD37, NOL4L, SPRR1A, GTPBP1, MTSS1, FAM229A, ARID5A, TXNIP, ADSS1, PFKFB2, IDS, KRT6C, SLC6A2, TMOD2, SERPINE1, YOD1, GPRC5C, LTBP1, EMP1, PPP1R3C, CSTA, LPCAT4, RBM33, HLA-E, ABCG1, MT1F, LRATD2, MNMIP1, FOS, AKAP8L, CD44, PROC, CRIP2, SEZ6L2, OVOL1, SDC3, R3HDM2, ZNF358, WHRN, SLC50A1, CAMK1D, ZNF750, ZNF343, PTPRF, HBP1, TMEM63B, CALML5, CDKN2D, H2AC25, SLC25A43, PPP2R2C, ADAMTSL4, TMEM45B, ABTB1, IGIP, TCN1, C1R, EVPL, PADI1, H2BC5, GSN, TMED7-TICAM2, PAX9, TMPRSS4, KLF11, CLU, CACNG4, PLAAT2, DGKH, CD55, ARHGEF10L, TMEM135, VPS13D, RNF152, RFFL, PPP1R13L, RASA4B, CYRIA, ZNF699, NEURL3, LDLR, ARAP2, TGM1, RHBDF1, KDM6B, STRA6, NTF4, KMT2C, CYP1B1
Column: medi-102-e36119-s003.xls-Tab_S1-all_counts_ISO_vs_H_edge-gene_name

Genes (1568): HNRNPM, PDCL3, ESF1, G6PC3, RPP40, AUNIP, SLC35F6, NDUFAF8, HDDC2, POLR1A, NDUFA8, PSMA1, CDC6, ODC1, SLC35G1, CENPF, PTGR3, MED17, CDC7, HSPBP1, PSMD13, MRPL24, CDCA5, HAUS1, PALS2, RAD18, MLH1, TMPO, MASTL, RIOK2, THNSL1, MRPL3, TMEM267, NTMT1, RIDA, CYRIB, MTMR6, GTF2A1, SACK1D, RITA1, RPF2, UBE2V1, ORC5, AP1AR, ACTR3B, USP40, MISO1, TRMT13, MRPL15, SLC36A4, WDR73, LMNB2, SRSF7, IPO4, ARMC6, ITGB3BP, TIMMDC1, IWS1, ENTR1, COASY, PCCB, SF3B4, IFI35, NCAPG2, PKN3, MYCBP, ISCA1, DDX21, MRPL20, HSPA14, METTL1, BUB1B, CISD1, EOGT, NOP58, ACAD9, BAG2, NUDT1, PCLAF, RNF125, PRPF19, DMAC1, CEP72, MIX23, RBM14, UTP23, LXN, GPR143, NARS2, BLM, TGS1, CHORDC1, HOXA7, CUL1, MZT1, HJURP, PPAT, NPM3, PALB2, PINX1, HGH1, WDR18, MCMBP, SF3A3, DPH1, UQCRFS1, ANLN, ZNF888, NOP56, SDAD1, PARP1, LRRC40, CHAF1B, COG2, FOXRED1, DCPS, UBE2N, METAP2, ALDH18A1, VAPB, CRY1, SEC23IP, RBL1, TRA2B, UTP15, GEMIN7, POLE, BCS1L, TRMO, AEN, PUS7, XRCC3, FKBP3, NDUFB2, JMJD7, NIF3L1, C1orf74, FUT8, ELOVL6, DIAPH3, TERF2, HMGN5, SLC6A15, PRIM2, XRCC4, SLC25A13, HSPA8, DDX46, MTBP, COTL1, TIMM13, POLA2, YAE1, TROAP, SHLD2, NDUFAF2, HSPE1, ZZZ3, PSMG1, E2F3, HEATR3, DCLRE1A, ZNF480, CHTF18, CPSF2, SMC2, C4orf46, ABCG2, POGLUT3, SEPHS2, IFNAR1, SKP2, RMI1, KIF4A, MREG, BRMS1L, CENPH, MYBBP1A, UBLCP1, LIPT2, ATP5MC1, HARBI1, MCM5, NDUFB6, NAT10, USP1, PSMC3, GMEB1, DHFR2, ZBED5, TUBA1A, MACC1, MRPS9, TASOR, USP16, NCAPH, HAUS8, DNAJC30, FOXM1, MRM3, TXN, WDR5, EZH2, RUFY1, CHML, APRT, HAUS7, MTERF2, GPRC5B, POLQ, VRK1, POLE3, ATP5MF, TSR1, XTBD1, CAD, SNRPG, TFAM, POMP, CCT5, FAIM, POLR2L, TUBA1B, TSFM, SHCBP1, FADD, DUS3L, SLC7A11, FZD8, MRPL35, LBHD1, CENPU, CENPK, NCAPH2, TMEM177, RAB8A, HSP90AB1, SIVA1, TK1, MCCC2, MECOM, RCCD1, MRPS18C, SLIRP, SLF1, RPGRIP1L, MED27, HSPH1, AMER1, BLOC1S6, PLK4, MEPCE, KIF18A, UBR7, DDX43, MRPS17, CENPW, NCAPG, CA13, CKS2, PRMT9, JPH1, DKK1, THOP1, TEDC1, CPSF3, C1QBP, LRRC59, PABPC4L, RNASEH2A, THOC3, TIGAR, DDX52, NAF1, ZC3HC1, BIRC5, LIN52, UBXN8, PIK3R4, POLR2K, LTV1, NUF2, ITPA, UBE2T, PDSS1, PDF, BCLAF1P2, TACC3, EIF1AX, E2F1, KLHL13, ZNF572, ZNF593, ERCC6L2, ACAT2, NUDT9, TMEM203, HMGN2, BRIP1, XRCC6, ABCF2, TP53, CCDC71, PSMD1, SPTLC3, RUVBL2, SH2B3, NKX1-2, KIF11, HSPD1, PHF5A, NMNAT1, SAMM50, RUMY3, POP4, POGLUT1, WDR43, RWDD2B, FAM120C, ZNF140, ATOX1, PSMD2, TFPI2, NOLC1, FST, RPL39L, DNAAF2, MRPS16, RPUSD2, EEF2KMT, ACAT1, GCLM, TM2D2, NXPE3, CASP8AP2, H2AZ2, RAD51, NPM1, GUF1, PPP2CA, NOP14, ITGAE, TTPAL, SLC9B2, OTUB2, RUNX1, BMS1, C7orf25, STMN1, GPAT3, GTPBP4, ATAD5, RFWD3, PPRC1, HNRNPC, MRM2, CFL2, DNAAF10, THOC1, MCM9, GSTCD, IPO11, NUCLEOLIN, PRDX4, CCAR1, TRIP13, HSPA4L, SMARCA5, ENOX2, SPC24, PARPBP, LSM3, PARP8, ATP5MC3, DMAC2L, NIPA2, SLC25A32, CSE1L, CLPB, NHLRC1, ASPM, FANCF, CHMP6, DOCK11, GEN1, ALG1, CCDC18, NXF1, AKT1S1, VBP1, KIF2C, PPAN, ALG6, TSNAX, ACTRT3, POLR3B, ASB2, TOMM34, WDR5B, EXO1, GNL3, MDH1, MFN1, NUFIP1, NIPSNAP3A, GTF2H1, HMBS, DKK3, CCT3, NOL10, PSPH, EBNA1BP2, C11orf24, GOLT1B, SMAP2, NUP54, SPRYD4, SETSIP, CDC25C, PDHB, UBXN2A, TRIM28, IMP3, CDC25A, LEO1, SNX10, HNRNPAB, TAF1A, CDK4, ATP11C, MCM8, PRDX3, AIMP2, NR2F1, MBLAC2, MTHFD1, ZSWIM3, ZNF367, TDP1, SLC25A15, SUPV3L1, SENP3, CCNF, BRI3BP, GMNN, TPCN2, NEK4, VGLL2, ADAT3, MCM2, ZNHIT6, FAM81A, CCT6A, MRPL23, RTKN2, NEK2, NAE1, PGAM5, KATNB1, SCFD2, SNRPD3, FOSL1, ZMPSTE24, ENOSF1, GLYR1, PYROXD1, WDR74, CCNB2, TMEM186, CENPI, MANEA, C2orf42, ROR1, IFT70A, SLC30A9, RRN3, YWHAH, FAM111B, CDC123, SAAL1, DLD, SLC26A2, FH, GTSE1, CHLSN, GCDH, CENPV, PEX3, RPIA, RIBC2, METAP1D, ATAD3A, SPAG1, PSMA3, KIFC1, ANAPC4, STX16, RUMY2, INTS9, POLR3G, MOCOS, TOR1A, ZNF189, DYNC2I2, NOP2, AK2, NRGN, DCUN1D5, HHEX, MLKL, FXN, OLFM4, NETO2, SERPINB8, TTF2, ETV5, MARS1, ACTB, HOXA2, ELAC2, H3C8, TEDC2, GCFC2, AP5M1, EEF1E1, HSPA9, NOC2L, HELQ, VDAC3, ANAPC1, KNSTRN, MMACHC, ILF3, DNA2, LSG1, NABP1, SPC25, E2F7, DNAAF19, VPS33A, SRBD1, GRPEL1, OIP5, FGF2, MBD3, BCCIP, MRPL13, SF1, ZNF512B, TMEM14B, SLC25A19, WDR4, FTSJ3, BORA, PYCR3, DNAJC9, TTC4, COMMD5, POP5, TOMM40, GPSM2, DCBLD2, CDC45, RNASEH2C, MRPL39, SLC35B4, ABCB10, CUL4A, PTHLH, RPE65, SUPT16H, ANGEL2, UROS, CDK1, SLC35B3, ARHGEF39, PRPF38A, FAH, CHTF8, TYW2, RAD51AP1, CDCA4, LRRCC1, ZNF473, CCT8, OSGEPL1, RRM2, TRUB2, EID1, NDC1, EID2, SUMO3, SNRPD1, TUBB4B, HMGB3, SOAT1, RXYLT1, EXOSC9, MICOS13, CLSPN, METTL18, SLC5A6, CORO1A, RTN4IP1, CENPO, TMEM237, TSLIG3B, KIAA0586, RIOX1, GART, SLC38A6, SNRPF, IARS1, DSN1, CDK2AP1, HAUS6, LRCH3, ENDOG, FANCM, SPAG5, EIF4G1, DDX18, GNG10, DCLRE1B, NSUN2, EIF2S1, MYBL1, MAP6D1, PFAS, UGT8, TPX2, DNAJC11, GINS2, CHRNA5, TOE1, NFKB1, PRMT3, SFPQ, PTGER2, TXNDC9, KNOP1, PUS1, EEF1AKMT1, RUMY4, SRRD, RFC3, AFG2B, CHAC1, SMPDL3B, IFIT5, UBE2S, ILF2, PPA2, CALB2, GAR1, COQ2, SIRAL1, ANKRD16, TTK, EEF1AKMT4, CIT, EXOSC5, KRCC1, TMEM147, SLC25A33, CROT, SACS, ATG4C, CDKN2C, THEM4, DSCC1, CHST14, TSTD2, PAPOLA, RRP7A, DNAJA1, CCNE2, OGFOD1, SGO1, ZBED8, SNRPB, NDC80, NUP107, MCAT, NSUN6, NAA15, INTS5, SOD1, EIF5A, MTRR, TRMT2B, EPM2AIP1, NCOA5, SAYSD1, LYRM2, RCC1, NDUFC2, DLGAP5, CACYBP, C9orf40, POC1A, DCPH1, FANCD2, QNG1, CASP8, FAM216A, ABCD3, HDAC1, CHKA, SRM, ERI2, NOL11, SVIP, RPUSD1, GEMIN4, PIH1D1, NAP1L2, WDR76, CEP162, CXCL1, IFT70B, PHTF1, EI24, TMX1, CDC20, DHRSX, RAD54L, MRPL27, FASTKD5, CKLF, TIMM8A, MCM6, NDUFAF1, DOHH, TIGD2, SLBP, SLCO2A1, XPO1, MRPL21, CEP83, TMX3, SLC35D4, TGFBRAP1, ATIC, MSH2, FIRRM, UTP3, TFAP4, WASHC4, CAV1, BCL2L12, CHUK, HPS6, PIGM, CFAP298, ENOPH1, SPDL1, OSGEP, COA7, SLC25A17, ESPL1, NOL8, GRWD1, SLC43A3, NUP210, UQCRQ, CEP128, MTCP1, C1orf216, GLO1, ANP32E, ERH, PI4K2B, ORC3, POLR3H, PNPT1, WDR35, CENPQ, CTNNAL1, GINS4, POLE4, SLITRK6, FANCB, DZIP3, SEMA3D, FBL, CENPL, PTPMT1, LAP3, UBE2C, ST3GAL6, NEMP2, DROSHA, POLR3K, ZNF354C, CD320, RFC4, ZBTB2, SNX4, CYC1, AMD1, THAP12, RBM12, SLC16A9, MRM1, DNMT1, PSMC2, CCDC71L, SEH1L, TOPBP1, IFIT1, TMEM64, PABIR1, NCBP1, CMSS1, PA2G4, PGP, ANAPC5, TMEM69, DCTPP1, JMJD4, NAA20, RACGAP1, CENPM, RAD51C, CASP6, RECQL4, MARS2, DDAH1, COQ7, UTP4, PMM2, TMEM201, POLDIP2, AASDHPPT, ATR, QTRT1, MRPS7, MRS2, EIF2S2, PDE12, RDH14, PHB1, CCNA2, CEP55, ZNG1F, TTC27, HTATSF1, YEATS4, THRAP3, SHQ1, CTR9, EXOSC4, BUB1, GADD45GIP1, ADAT1, MOCS3, PNO1, SFR1, PRKAR1A, PRMT7, TSLIG1, PAQR3, PRIMPOL, RIOX2, ANKEF1, DARS2, NUDC, BRCC3, FASTKD1, MDN1, LAS1L, FARSB, CCDC15, PPP6R3, ALYREF, NUP37, LLPH, SNRNP40, MOCS2, C5orf34, KPNA2, RRP12, LDHB, NUP62, MRPL18, PWP2, AURKA, ACADM, TSLIG3A, SNRPC, PSMA2, EPRS1, THAP7, MMS22L, GNA12, POLD3, TIMM50, MTRES1, NUDCD1, POP1, NADK, PLK1, DHX9, COXFA4, TIMELESS, NT5E, CDCA3, NDUFA5, COA4, EXOSC6, FUS, URB2, LSM5, FAM169A, SLC19A1, SHLD3, ELAC1, RMI2, NIPAL1, ATP6V1C1, PXMP2, OXCT1, RPA3, BYSL, SLC39A3, MCM7, EXOC6, CYB5A, WDR12, TXNDC5, FKBP11, HDHD2, TIPIN, MPHOSPH6, RBM23, ADSL, PAGR1, MSRB1, PNPO, SKA3, GMFB, TIMM17A, GTPBP10, BCAS2, LCMT2, POFUT1, TUBGCP5, HEATR1, WDR62, LAMP3, NT5DC2, TIMM21, TXNL4A, SNX27, TMEM70, GSPT1, SMC4, APOO, VMA22, FAM20C, ZNF511, MPHOSPH10, MTCH2, KIF23, AURKAIP1, HACL1, NUP160, FAM241A, MELK, TRMT2A, ARL6, CDKN3, GALNT5, ZNF747, TXLNG, MAGOHB, SNRNP25, DNAJA3, ME2, ING3, U2AF1, RBM45, TBC1D4, ATPSCKMT, B4GALT6, DDX49, POLR2F, RFXAP, PMF1, MKI67, BCAT1, NUP88, MRPL57, AIFM1, DDX10, CCNB1, CDCA7, UTP6, SRSF2, PCGF6, RFT1, MAD2L1, TRMT10C, ALG8, PSMB1, CIAO2A, BRIX1, L3MBTL2, RAB23, CKAP2L, NAP1L5, PSMB6, SAPCD2, TARS1, PRPF4, SYK, FIGNL1, CHAC2, U2SURP, PSMB2, WBP4, DFFA, FANCA, WDCP, ZNG1B, MCM10, GEMIN5, DOLK, AP2S1, NXT2, ACOT2, CPAP, SMARCAD1, IFT88, MTFMT, EFTUD2, DLAT, TMCO1, DDX56, TFB2M, TUBGCP3, RUVBL1, DIMT1, PKIA, SNRPE, RABEPK, PCNA, TBP, NOP16, ISOC2, TUBE1, TRMT6, TOMM40L, RIOK1, CCT2, GPATCH4, NCAPD3, SRSF3, NUP93, TOMM22, ERI3, CSTF2, TBL3, EXOSC3, ECT2, UHRF1, ZC3H4, SASS6, WDR89, CDCA2, POLR1B, TMEM51, TMEM223, SRR, LRRC45, NOC3L, FDPS, CYCS, UBA2, PITRM1, ERAL1, TTC38, MRPL4, TUBG1, MRPS15, KIF15, LYAR, KNL1, MTAP, CHID1, PRMT1, IFRD2, ZDHHC6, RPL26L1, POLR1G, SAMHD1, WDR75, TACO1, RRS1, GAS2L3, ARMC1, INO80, CTPS1, KIFBP, C6orf120, FECH, NOL6, PEX12, RTEL1, HNRNPA2B1, STXBP5, WDR53, NUDT15, FASTKD2, GPAA1, IL20RA, OASL, AFG2A, SEMA3A, ADCK1, EIF5AL1, TOP2B, TRAP1, UCK2, SGO2, ERCC6L, DPH2, IKBKE, ZBED8L, RRM1, ZNG1A, LMNB1, EMG1, URB1, CCL2, CARS2, THAP11, PTMA, DPY19L1, MRPL16, PTRH2, WDR36, ORC1, DDX31, SLC39A8, NEIL3, L3HYPDH, SFXN1, PAICS, SLC12A2, TYMS, HLTF, SLC18B1, TMEM185B, RAD54B, CHAF1A, SRRT, XRCC2, PLCXD1, PALM2AKAP2, DTYMK, GSTO1, GARS1, BZW2, RPL7L1, FOXL2, PWP1, ABCB8, PSKH1, PTER, TTC12, SLC35C1, ABHD11, ABCA1, PRKACB, CENPS, EFNB2, TAF6L, TAF2, TIMCC, INTS14, RRP15, PTTG1, FAM229B, INIP, ZNF22, POLR2D, PRC1, SEPHS1, NHP2, STEAP1, ZKSCAN5, BRCA1, H2AZ1, POLR2G, NUP35, NAA50, RPP14, PGBD1, ZWILCH, MRTO4, SSB, HSD17B10, KIF20B, ORC6, PSPC1, STOML2, EIPR1, DHFR, RCC1L, MTX1, NSL1, MRPL47, ADI1, POLR1F, NDUFS6, MPV17L2, GNL3L, RFC2, HMGB1, ATP5PO, C12orf43, STEEP1, DBR1, DGCR8, HASPIN, CCDC86, ALKBH8, PSMD5, PKMYT1, SDR42E1, RNF26, MRPL11, LRPPRC, STIL, CNPY2, AARS2, CENPE, SAMD9, DDX39A, PSMD3, WDR77, GINS1, KIF14, MSTO1, ZW10, SLC30A6, PUS7L, UTP11, PBK, ARHGDIB, MRPL50, SMYD5, FBN2, TRMT61B, MIPEP, CHEK1, MED21, PPIH, TMA16, ANAPC7, DDX28, TIMM10, DBF4B, ARHGDIA, LBR, PMS1, SUV39H1, RRP9, CLCF1, RASSF9, WRN, DEPDC1, ACTL6A, HELLS, ADISSP, EED, CENPN, GALNT4, TFDP1, PFN1, CCT4, SORD, ZWINT, NUP155, PPIL1, RPA2, POLE2, CDCA8, NIP7, DCAF13, MTG1, SRSF6, ATP13A3, MESD, ZNF41, MMP1, IL7R, DEPDC1B, EIF3B, BOP1, ZGRF1, BCDIN3D, DCTN5, EIF2B3, RANBP1, UBIAD1, CPSF6, HOMER1, TRAIP, RRP1, CEP76, MRPL12, CHRAC1, TEFM, CMPK2, CLP1, PSAT1, THAP10, TELO2, ESCO2, MRPS11, LYRM7, DUT, B3GALT6, HAUS5, XRCC5, CXCL6, DDX1, E2F4, TWNK, LIAT1, USP10, EIF2B1, MAGOH, ARSB, LANCL2, FAM174C, IER3, OVCA2, NCAPD2, TRMT61A, DEMA1, POLR1C, ATRIP, LRR1, HNRNPD, HMMR, SLC25A10, SPRTN, SRFBP1, DDIAS, SMIM12, UTP25, FASTKD3, APOLD1, SFXN4, ZNF614, HDHD5, ALDH1B1, GINS3, DDX19A, MAT2A, TTI1, NBN, SFMBT1, UTP14A, TONSL, UBASH3B, TOMM5, AHSA1, CCDC77, ARHGAP18, NCLN, CDC27, ACOT9, ZFP69, PSMC5, CHPF2, JTB, U2AF2, KPTN, NDUFAF6, JMJD8, ABCE1, USP13, CYB5R4, TRIM6-TRIM34, ZNHIT2, NDUFS5, POLR2H, EXOSC2, TRAF5, SRSF10, AURKB, SUB1, PPP4R4, TOP2A, PPP2R1B, GLMN, RAB7B, CRNKL1, POP7, SKIC8, RANBP6, TCP1, SRSF8, MNS1, MCM4, ELP6, MED7, COPRS, FBXO5, GEMIN6, PRADC1, ALPP, SSBP1, NDUFA9, DHX37, TRUB1, COQ3, LYRM1, PSMD12, EIF4E, KIF20A, CENPA, MICOS10, KRR1, HNRNPA1L2, RFLNB, SUV39H2, MAB21L1, GTF3C6, FANCI, RIGI, TWIST2, MRPL1, IFT56, ASNSD1, CIP2A, PLPP6, SLC35D1, HSP90AA1, TAF4B, UTP14C, MAK16, MRPS28, CALD1, RBM19, FPGT, FEN1, PJA1, TFIP11, NARS1, PSMD14, NDUFAF4, MTFR2, TUBA1C, ISOC1, SMPD4, AIRIM, PRKAR1B, DNAJC8, MRPS23, FOXRED2, FGFRL1, CEP78, CKS1B, SSRP1, LOC102724159, WRAP53, NME1, CCDC138, GFM1, OTUD6B, DKC1, SCLT1, H2AX, DTD2, CWF19L1, CEP152, TBC1D31, DUS2, POLA1, GNG11, MTPAP, ATAD2, TIMM23, RAN, CEP295, RLIG1, TEX30, FDXACB1, PIMREG, DTL, WDR3, RRP36, IMP4, WDHD1, PARK7, PRELID1, PES1, MTERF1, PPIF, STARD7, UBE2G2, IPO5, THADA, PAK1IP1, UTP18, GTF2H3, CDC42EP2, GPAM, PRIM1, USP14, MRPL51, CD83, PRMT6, MYBL2, NDUFAB1, COPS3, CSTF2T, CSTF3, FJX1, KNTC1, NSMCE4A, KIF24, CYREN, RBM15B, STAMBPL1, RAD51D, PUM3, E2F8, GTF2H2C, SCO1, UMPS, NAAA, SIGMAR1, COMMD4, NASP, MCM3, HAT1, PSMA5, PSMB3, TANGO6, FERRY3, KIF18B, UXS1, TRNT1, UTP20, ERI1, BRCA2, VEGFC, CCT7, PIF1, EIF4G2, MRPL36, C5, CTU2, GPN3, HYLS1, TAF5, PAXIP1, PSME3, PBDC1, LIG1, FANCL
Column: medi-102-e36119-s004.xls-all_counts_ISO_vs_H_edgeR_diffe-gene_id

Paper: PMC10681389 (part 1 of 2)
